Source: Rummagene, which extracts columns of genes from supplementary tables. Genes are given as human symbols even where the study used another organism, and not in the table's order.

Genes (477): AAR2, AATF, ABHD12, ABLIM1, ACOT7, ADA, ADAMTS15, ADAMTS16, ALDH1L1, ALKBH6, AMOTL2, ANGPT4, ANGPTL7, ANKRD26, ANKS1B, AP2B1, APOBEC1, ARAF, ARFGAP1, ARHGAP1, ARHGAP4, ARHGEF17, ARL2BP, ARL3, ARPC4, ART1, ASPA, ATIC, ATP1B3, AUP1, B4GALT5, BACE1, BAK1, BBOF1, BBS4, BCAS3, BCL7B, BCL9, BGN, BLNK, C1QA, C1QB, C1QC, CAB39, CACNB3, CADPS2, CAMK1, CAMK2G, CAPG, CAPN2, CAPN5, CAPN8, CATSPER4, CCDC120, CCDC134, CCDC43, CCL2, CCR7, CD2, CD6, CDKL2, CDR2L, CDT1, CDYL, CEP112, CEPT1, CERS4, CES4A, CFAP418, CFDP1, CHMP1A, CHMP2A, CIDEA, CIMIP4, CIZ1, CLIC4, CLK3, CLTCL1, CNOT12, CNTN3, COBLL1, COL11A2, COL5A3, COMT, COPS7B, CRABP2, CRCP, CRP, CRTAC1, CRYL1, CSF1, CSNK1D, CSRP1, CSTPP1, CTIF, CTTN, CUL4A, CUL5, CUL7, CWC15, CYBC1, CYP1A1, CYP4F22, DCP1A, DCP1B, DCTD, DCUN1D2, DDHD2, DDR1, DDX23, DDX31, DDX59, DEDD2, DENND1A, DENND1C, DENND2A, DHX37, DHX58, DKK3, DMGDH, DMRT3, DNAJC3, DNASE1L3, DNMBP, DOCK1, DPAGT1, DPF2, DRC2, DRG1, DSP, DUOX2, DXO, DYM, DZIP1L, EAF1, EAPP, ECE1, ECHDC2, EDN1, EEFSEC, EEPD1, EGFLAM, ELMO2, ELP5, ENO2, EPHB6, ERG, ERGIC3, FAF2, FAM114A2, FAM234B, FAM76A, FARP2, FBXL12, FGFR2, FKRP, FMO3, FOSB, FRMD3, FRMD6, FSTL1, FYB2, GATB, GBP1, GDI1, GGA2, GGT7, GIMAP8, GINM1, GLB1L, GMEB2, GMPPB, GNB1, GNB5, GPAA1, GPATCH2L, GPR156, GRAP2, GRB2, GRN, GTF3C5, HDDC3, HDHD2, HECTD3, HEG1, HHAT, HIRIP3, HK3, HLA-DPB1, HOXC9, HPS1, IDH2, IFT22, IK, IKZF1, IL10RA, IL13RA1, IL15, INO80, INPP1, INPP5K, INTS15, IPPK, IRF5, ISLR, ITGA3, ITIH3, ITSN2, KAT5, KCTD15, KIAA0513, KIF13B, KLHL5, KNTC1, LAMA3, LAP3, LARS2, LASP1, LBHD1, LITAF, LMAN2, LMO4, LMOD1, LOX, LPAR3, LRP3, LRPPRC, LRRC49, LRRFIP2, LTBR, LYRM1, LYST, MAPK7, MAT2B, MATN1, MATN2, MBD1, MBTPS1, MCC, MCF2L2, MCM3AP, MESD, METAP1D, MFAP3L, MGMT, MICAL2, MIEN1, MINAR1, MIX23, MKS1, MLST8, MMP2, MMRN2, MON1A, MOV10, MPZ, MRAS, MREG, MRPL37, MSC, MST1, MSTO1, MTHFSD, MTMR3, MTRR, MYBL2, MYL2, MYO5C, NANP, NCSTN, NELFCD, NELL2, NFKBIL1, NIPA1, NIPSNAP1, NOX5, NPR1, NPRL3, NRDE2, NSFL1C, NTN1, NUAK2, NUBP1, NUCB2, NUDT3, OAF, OAS2, OLFM2, OLFML2B, P4HA2, PACSIN2, PAPSS1, PARG, PCBP4, PCSK7, PDCL, PDGFRB, PDZD4, PEBP1, PIGS, PLA2G2D, PLA2G4A, PLAT, PLD2, PLD3, PLEKHA1, PLK1, PLPP2, PLXNA3, PMM1, PPARD, PPP1CA, PPP1R36, PPP6R3, PRAM1, PRF1, PROSER2, PRPF19, PRPF4, PRPSAP1, PSEN1, PSMB8, PSMC3, PSMD8, PSTPIP2, PYGL, QDPR, RAB11FIP3, RAB22A, RAD9A, RALBP1, RASGRF2, RASSF2, RBM6, RCC1L, RDH5, RGS3, RHO, RNF167, RNF8, RPA3, RPL26L1, RPN2, RYK, S100A3, S100A4, SARM1, SCYL2, SDCBP, SDF2L1, SEC16B, SEC22C, SEC23IP, SERGEF, SFXN1, SFXN2, SFXN3, SGMS1, SGSM1, SGSM2, SH3GL3, SHISA5, SHQ1, SINHCAF, SIPA1L3, SLC12A4, SLC15A3, SLC16A2, SLC19A1, SLC22A17, SLC22A3, SLC2A9, SLC30A9, SLC35B1, SLC37A1, SLC39A14, SLC4A1, SLC7A1, SLC9A9, SLFN14, SMO, SMYD2, SND1, SNX10, SNX17, SNX30, SNX9, SOX10, SPECC1, SPINT1, SPOCK2, SRC, SRL, STAC, STIP1, SUPT6H, SWAP70, TBC1D20, TBC1D2B, TBC1D5, TEC, TEF, TENM4, TENT4A, TESK1, TEX2, THADA, THBS2, THNSL2, THOC3, TIGIT, TK1, TLE7, TM4SF1, TM9SF2, TMEM115, TMEM183A, TMEM222, TMEM35B, TMEM42, TMEM45A, TMEM63C, TNFAIP2, TNFRSF1A, TNFRSF1B, TNFRSF9, TNS1, TOLLIP, TRAF1, TRIM47, TRIM58, TRIM72, TRMT10B, TTC19, TTC8, TTI2, TTLL11, TTLL4, TTLL5, TXNDC12, TXNDC15, UBE2Q1, UBE3B, UBE3C, UBE3D, UBTD2, UCHL3, UFL1, UNC119, UPF3B, URB2, USP4, USP40, VAC14, VCL, VPS13D, VPS18, VPS39, VPS53, VPS9D1, VWF, WDR55, WDR81, WDR91, WNT11, WSCD2, WWC2, WWP2, XRCC1, XRRA1, ZBTB17, ZC4H2, ZFYVE27, ZMAT2, ZNF217, ZNF467, ZNF622
Column: 12864_2022_9025_MOESM17_ESM.xlsx-1-Unnamed_3
Caption: Prediction of the lncRNA data found that 112 lncRNAs interacted with 223 DEmiRNAs and 99**8**  Additional file 17: Table S8. LncRNA-miRNA-mRNA regulatory axes with lncRNA conservation annotation

Genes (462): AAR2, AATF, ABHD12, ABLIM1, ACOT7, ADA, ADAMTS15, ADAMTS16, ALDH1L1, ALKBH6, AMOTL2, ANGPT4, ANGPTL7, ANKRD26, ANKS1B, AP2B1, APOBEC1, ARAF, ARFGAP1, ARHGAP1, ARHGAP4, ARHGEF17, ARL2BP, ARL3, ARPC4, ART1, ASPA, ATIC, ATP1B3, ATP5F1C, AUP1, B4GALT5, BACE1, BAK1, BBOF1, BBS4, BCAS3, BCL7B, BCL9, BGN, BLNK, C1QA, C1QB, C1QC, CAB39, CACNB3, CADPS2, CAMK1, CAMK2G, CAPG, CAPN2, CAPN5, CAPN8, CATSPER4, CCDC120, CCDC134, CCDC43, CCL2, CCR7, CD2, CD6, CDKL2, CDR2L, CDT1, CDYL, CEP112, CEPT1, CERS4, CES4A, CFAP418, CFDP1, CHI3L2, CHMP1A, CHMP2A, CIDEA, CIMIP4, CIZ1, CLIC4, CLK3, CLTCL1, CNOT12, CNTN3, COBLL1, COL11A2, COL5A3, COMT, COPS7B, CRABP2, CRCP, CRP, CSF1, CSNK1D, CSRP1, CSTPP1, CTTN, CUL4A, CUL5, CUL7, CWC15, CYBC1, CYP1A1, CYP4F22, DCP1A, DCP1B, DCTD, DCUN1D2, DDHD2, DDR1, DDX23, DDX31, DDX59, DEDD2, DENND1C, DENND2A, DHX37, DHX58, DKK3, DMGDH, DMRT3, DNAJC3, DNASE1L3, DOCK1, DPAGT1, DPF2, DRG1, DSP, DUOX2, DXO, DYM, DZIP1L, EAF1, EAPP, ECE1, ECHDC2, EDN1, EEFSEC, EEPD1, EGFLAM, ELMO2, ELP5, ENO2, EPHB6, ERG, ERGIC3, FAF2, FAM114A2, FAM234B, FAM76A, FARP2, FGFR2, FKRP, FMO3, FOSB, FRMD3, FRMD6, FSTL1, FYB2, GATB, GBP1, GDI1, GGA2, GGT7, GIMAP8, GINM1, GLB1L, GMEB2, GMPPB, GNB1, GNB5, GPAA1, GPATCH2L, GPR156, GRAP2, GRB2, GRN, GTF3C5, HDDC3, HDHD2, HECTD3, HEG1, HHAT, HIRIP3, HK3, HLA-DPB1, HOXC9, HPS1, IDH2, IFT22, IK, IKZF1, IL10RA, IL13RA1, IL15, INO80, INPP1, INPP5K, INTS15, IPPK, IRF5, ISLR, ITGA3, ITIH3, ITSN2, KAT5, KCTD15, KIAA0513, KIF13B, KLHL5, KNTC1, LAMA3, LAP3, LARS2, LASP1, LBHD1, LITAF, LMAN2, LMO4, LMOD1, LOX, LPAR3, LRP3, LRPPRC, LRRC49, LRRFIP2, LTBR, LYRM1, LYST, MAPK7, MAT2B, MATN1, MATN2, MBD1, MBTPS1, MCC, MCM3AP, MESD, METAP1D, MFAP3L, MGMT, MICAL2, MIEN1, MINAR1, MKS1, MLST8, MMP2, MMRN2, MON1A, MOV10, MPZ, MRAS, MREG, MRPL37, MSC, MST1, MSTO1, MTHFSD, MTMR3, MTRR, MYBL2, MYL2, MYO5C, NANP, NCSTN, NELFCD, NELL2, NFKBIL1, NIPA1, NIPSNAP1, NOX5, NPRL3, NRDE2, NSFL1C, NTN1, NUAK2, NUBP1, NUCB2, NUDT3, OAF, OAS2, OLFM2, OLFML2B, P4HA2, PACSIN2, PAPSS1, PARG, PCBP4, PCSK7, PDCL, PDGFRB, PDZD4, PEBP1, PIGS, PLA2G2D, PLA2G4A, PLAT, PLD2, PLD3, PLEKHA1, PLK1, PLPP2, PLXNA3, PMM1, PPARD, PPP1CA, PPP1R36, PPP6R3, PRAM1, PRF1, PROSER2, PRPF19, PRPF4, PRPSAP1, PSEN1, PSMB8, PSMC3, PSMD8, PSTPIP2, PYGL, QDPR, RAB11FIP3, RAB22A, RAD9A, RALBP1, RASGRF2, RASSF2, RBM6, RCC1L, RDH5, RGS3, RHO, RNF167, RNF8, RPA3, RPL26L1, RPN2, RYK, S100A3, S100A4, SARM1, SCYL2, SDCBP, SDF2L1, SEC16B, SEC22C, SEC23IP, SERGEF, SFXN1, SFXN2, SFXN3, SGMS1, SGSM1, SH3GL3, SHISA5, SHQ1, SINHCAF, SIPA1L3, SLC12A4, SLC15A3, SLC16A2, SLC19A1, SLC22A17, SLC22A3, SLC2A9, SLC30A9, SLC35B1, SLC37A1, SLC4A1, SLC7A1, SLC9A9, SMYD2, SND1, SNX10, SNX17, SNX30, SNX9, SOX10, SPECC1, SPINT1, SPOCK2, SRC, SRL, SSH2, STAC, STIP1, SUPT6H, SWAP70, TBC1D20, TBC1D5, TEC, TEF, TENM4, TENT4A, TESK1, TEX2, THADA, THBS2, THNSL2, THOC3, TIGIT, TK1, TLE7, TM4SF1, TM9SF2, TMEM115, TMEM183A, TMEM222, TMEM35B, TMEM42, TMEM45A, TMEM63C, TNFAIP2, TNFRSF1A, TNFRSF1B, TNFRSF9, TNS1, TOLLIP, TRAF1, TRIM47, TRIM58, TRIM72, TRMT10B, TTC19, TTI2, TTLL11, TTLL4, TTLL5, TXNDC12, TXNDC15, UBE2Q1, UBE3B, UBE3C, UBE3D, UBTD2, UCHL3, UFL1, UNC119, UPF3B, URB2, USP4, USP40, VAC14, VCL, VPS13D, VPS18, VPS39, VPS53, VPS9D1, WDR55, WDR81, WDR91, WNT11, WSCD2, WWC2, WWP2, XRCC1, XRRA1, ZBTB17, ZC4H2, ZFYVE27, ZNF217, ZNF467, ZNF622
Column: 12864_2022_9025_MOESM16_ESM.xlsx-1-Unnamed_3
Caption: Prediction of the head-to-tail linear sequences of circRNAs found that 2**7**  Additional file 16: Table S7. CircRNA-miRNA-mRNA regulatory axes with circRNA conservation annotation

Paper: PMC9703717
